Paper: PMC7196487
Gene lists read by software from the paper's tables and supplementary files (Rummagene). Names were converted to human gene symbols, whatever the organism studied; row order is not kept.

Column: MGG3-8-e1182-s002.docx-0-Gene
Caption: acid. Eleven variants were predicted as pathogenic by at least four prediction tools (Table **S2**)  Click here for additional data file
Genes (11): MYBPC3, TTN, SCN7A, FLNC, GCOM1, IL25, APOB, ACADVL, MYO6, RYR2, RBFOX1

Column: MGG3-8-e1182-s001.docx-0-Gene
Caption: that did not change the amino acid sequence, 18 heterozygous missense mutations remained (Table **S1**)  Click here for additional data file
Genes (15): APOB, CACNA1I, MYBPC3, FPGT-TNNI3K, RBFOX1, FLNC, GCOM1, MYO6, XIRP1, ANK2, ACADVL, RYR2, TTN, SCN7A, IL25
